Paper: PMC11076668 (part 1 of 3)
Gene lists read by software from the paper's tables and supplementary files (Rummagene). Names were converted to human gene symbols, whatever the organism studied; row order is not kept.

Column: DataSheet_1.xlsx-CCI_v_Healthy-gene
Genes (1192): ABCA13, ABCG1, ABHD17C, ABRACL, ACAA2, ACADSB, ACER3, ACOT8, ACOX2, ACP2, ACSS1, ACTA2, ACTG1, ACVR2A, ADAM9, ADAMTS2, ADGRD1, ADGRL1, ADHFE1, ADISSP, ADM, ADORA2B, AFAP1, AFF3, AFG3L2, AGFG1, AHNAK, AK2, AK3, AKAP11, AKAP6, ALAS2, ALCAM, ALDH1A1, ALDH2, ALOX5AP, ALPK1, ALS2CL, AMPH, ANAPC1, ANKRD22, ANKRD39, ANXA2, ANXA3, ANXA5, AP1S1, AP1S2, AP3M2, APBA1, APBB1IP, APEX1, APMAP, APRT, AQP9, ARAP3, ARHGAP31, ARHGAP32, ARHGAP45, ARHGDIB, ARHGEF10L, ARHGEF7, ARID5A, ARID5B, ARL5B, ARL6IP4, ARL8A, ARPC5, ARPC5L, ARRB2, ASGR2, ASPH, ATF7, ATOX1, ATP11A, ATP11B, ATP13A3, ATP5F1B, ATP5F1D, ATP5PB, ATP6V0B, ATP6V1D, ATP8B4, ATR, B2M, B3GAT3, B4GALT1, B4GALT5, BAIAP2, BANK1, BANP, BASP1, BATF, BAZ1A, BCAP31, BCKDHB, BCL11A, BCL11B, BCL2L13, BCOR, BEST1, BIRC2, BLMH, BLOC1S1, BOLA3, BPI, BRD7, BRI3, BTF3, BTG2, BTN2A2, BUD31, C17orf75, C1QC, C3AR1, C9orf72, CAB39, CACNA2D3, CALCOCO2, CALHM6, CALM1, CALM3, CAMK1, CAMP, CAPG, CAPZA1, CARD9, CARHSP1, CARNMT1, CARS1, CASP1, CASS4, CAVIN3, CCDC146, CCDC167, CCDC170, CCDC200, CCDC88C, CCNB1IP1, CCND2, CCND3, CCNI, CCNJ, CCPG1, CCSER1, CCT4, CCT5, CD163, CD247, CD300LB, CD300LF, CD37, CD3E, CD3G, CD4, CD47, CD5, CD53, CD59, CD63, CD69, CD7, CD74, CD82, CD83, CDC123, CDC23, CDC42BPB, CDC73, CDIP1, CDK18, CDK4, CDK5, CDK5RAP1, CDK5RAP2, CDKN3, CDYL2, CEACAM3, CEACAM4, CEBPD, CEMIP2, CENPB, CENPP, CENPW, CEP83, CEP85, CFAP44, CFD, CFL1, CHCHD2, CHCHD7, CHKA, CHMP2A, CIRBP, CKAP4, CLEC4D, CLEC4G, CLIC1, CLNS1A, CLPP, CLTA, CLU, CMSS1, CMTM7, CNBP, CNIH4, CNOT6L, COG2, COL9A2, COMTD1, COPE, COPS5, COPS7B, COQ8A, COQ8B, COTL1, COX20, CPM, CPNE2, CR1, CREB5, CREBZF, CRIPT, CRTAP, CRTC3, CRY1, CRYZ, CSE1L, CST3, CST7, CSTB, CTNND1, CTSA, CTSD, CTSZ, CTU1, CX3CR1, CXCL16, CYP2S1, CYP4F3, CYRIB, CYSTM1, DAB2, DACH1, DAGLA, DAPK1, DBI, DBNDD2, DCAF13, DCAF4, DDAH2, DDHD1, DDHD2, DDX31, DDX3X, DDX5, DEFA3, DEK, DERL2, DGCR8, DHFR, DHX35, DHX57, DIPK1A, DIS3L, DISC1, DISP1, DLG1, DNAJB4, DNAJC5, DNASE1L1, DNMBP, DNMT3A, DOLK, DPEP2, DRC10, DSC2, DSE, DTD2, DTHD1, DUSP16, DUSP18, DYNC2H1, DYNLT2B, E2F2, ECH1, ECHDC2, EDF1, EEF1A1, EEF1B2, EEF1D, EEF1G, EEF2, EEFSEC, EFCAB13, EFHC2, EFHD2, EFNB1, EIF1, EIF2B3, EIF2D, EIF2S3, EIF3A, EIF3C, EIF3E, EIF4A1, EIF4B, EIF4EBP2, EIF4H, EIF5A, ELOC, ELOF1, ELOVL1, ELP2, ELP3, EMC3, ENG, ENO1, ENO3, ENPP4, EP400, EPC1, EPHA5, ERBB4, ERCC6, ERLEC1, ERO1A, ERP27, ERP29, ETFB, EVL, EXD2, EXOC6, EXOSC5, FAABTP, FAAH, FABP5, FAM107B, FAM135A, FAM13B, FAM162A, FAM177A1, FAM185A, FAM20A, FAM89A, FARSA, FARSB, FBXO30, FBXO31, FBXO48, FBXW8, FCER1G, FCGR1A, FCGR3A, FCGRT, FCMR, FDPS, FER, FGD4, FGD6, FKBP3, FKBP4, FKBP5, FLOT1, FLVCR2, FMC1, FMO5, FN3KRP, FNIP2, FPR1, FPR2, FPR3, FRAT1, FRY, FTH1, FUCA1, FYB1, FYCO1, G6PD, GADD45GIP1, GALNT6, GAPDH, GAS6, GATD3, GATM, GBA1, GCA, GCFC2, GCLC, GCLM, GCNT1, GDI2, GGH, GIMAP4, GIMAP7, GLIPR2, GLMP, GNG10, GNG7, GOLGA3, GOLM1, GOT2, GPBAR1, GPC3, GPER1, GPR160, GPS2, GPSM1, GRAMD1A, GRAMD1B, GRB10, GRB2, GSE1, GSTO1, GSTP1, GTF3A, GUF1, GYG1, H1-10, H1-4, H2AC21, H2AJ, H2AZ2, H2BC5, HACD1, HADHB, HAUS4, HAUS5, HBA1, HBA2, HDLBP, HERC2, HFM1, HIVEP3, HK2, HLA-DMA, HLA-DOA, HLA-DRA, HLA-DRB5, HLX, HMGB2, HMGB3, HMOX1, HNRNPA1, HNRNPC, HNRNPF, HNRNPH1, HNRNPK, HOMER2, HOOK2, HOPX, HOXA10, HOXA9, HOXB2, HP, HPGD, HRAS, HRH2, HSD3B7, HSF2, HSP90AA1, HSP90AB1, HSP90B1, HSPA8, HSPB1, HUWE1, IARS1, IDH3A, IER2, IER3, IFI16, IFT172, IFT27, IFT80, IGFBP2, IGFBP7, IGFLR1, IGSF6, IL10RB, IL18BP, IL1R1, IL1R2, IL23A, IL2RG, IL7R, IMPA2, IMPDH2, INCENP, IPO5, IRAK3, IRF2BPL, IRF4, IRF8, IRS1, IRS2, ITGA1, ITGA4, ITGA6, ITPR1, JADE2, JAK3, JMJD7, JUN, KANSL3, KAT2A, KAT7, KBTBD11, KCNA3, KCNG2, KCNJ15, KCTD19, KDM6B, KIAA0513, KIF1B, KIF5C, KIFC3, KLF10, KLF12, KLHDC8B, KLHL11, KLHL18, KLHL2, KMO, KNSTRN, KRAS, KREMEN1, KRI1, LAIR1, LAMB2, LAPTM4A, LARP1B, LARS1, LAS1L, LBH, LCK, LCN2, LDHA, LDHB, LEF1, LGALS1, LHPP, LIG3, LILRA5, LILRB3, LIMD2, LITAF, LMAN2, LMO2, LRG1, LRP1, LRP10, LRRC41, LRRTM3, LSP1, LTF, LTV1, LUC7L, LY6G5C, LY9, LY96, LYAR, LYPD2, MAD1L1, MAFB, MAFK, MAML3, MAN2B1, MAP1LC3A, MAP3K1, MAP3K13, MAP3K4, MAP3K8, MAP4K1, MAP7, MAPK14, MAPK8, MAPKAPK5, MARCO, MAT2B, MCCC1, MCCC2, MCEMP1, MCTP2, MCU, MDH2, MDN1, MED28, MEFV, MEGF8, MEPCE, MESD, METTL9, MEX3C, MFSD6, MGAM, MGAT5, MICAL3, MID1IP1, MINK1, MKNK2, MLLT11, MMP19, MMP25, MMP8, MNDA, MPO, MPP7, MPRIP, MPZL2, MRE11, MRFAP1, MRGBP, MRPL22, MRPL28, MRPL53, MRPS24, MRPS25, MS4A4A, MSN, MSRB1, MSRB3, MT-ND5, MTBP, MTHFD2, MTMR11, MTOR, MTPN, MTR, MTX1, MYBBP1A, MYH9, MYL12B, MYL6, MYL6B, MYLIP, MYO15B, MYO5A, NAAA, NACA, NADK, NANOS3, NAPRT, NAT9, NCAPD3, NCF4, NDC1, NDRG2, NDST2, NDUFA12, NDUFB3, NDUFB5, NDUFB9, NDUFC2, NDUFV2, NECTIN2, NEDD4, NEDD8, NEDD9, NEU1, NFATC1, NFKBID, NHEJ1, NHLRC2, NIBAN1, NINJ1, NKG7, NKIRAS1, NME2, NME7, NMT2, NOLC1, NONO, NOP10, NOP14, NOP53, NOP9, NOS1AP, NOTCH2, NPC2, NPL, NSMAF, NT5DC2, NUBPL, NUCLEOLIN, NUMA1, NUMB, NUP188, NUP93, OCRL, OGT, OLFM1, OLFM4, OLFML2B, ORMDL2, OSBPL1A, OSBPL3, OSBPL7, OSGEPL1, OSTF1, OXNAD1, P2RY2, PACC1, PADI4, PAFAH1B3, PAG1, PAK2, PAQR7, PARP16, PARP2, PARVB, PBRM1, PCBD2, PCBP1, PCBP2, PCCA, PCCB, PCNT, PCYT1A, PDCD4, PDE2A, PDE4D, PDE4DIP, PDHX, PELI2, PEX39, PFDN5, PFKM, PFN1, PGAM1, PGD, PGLYRP1, PGS1, PHC2, PHETA1, PHF2, PHLDA1, PHRF1, PID1, PIGG, PIK3IP1, PIM1, PITHD1, PIWIL4, PLAC8, PLB1, PLBD1, PLCB2, PLCG1, PLCG2, PLCL2, PLD4, PLIN2, PLP2, PLSCR1, PNOC, PNPLA7, POLA1, POLE3, POLR1A, POLR1B, POLR1E, POMK, POMP, PPARG, PPFIA4, PPFIBP1, PPFIBP2, PPIP5K1, PPOX, PPP1R12B, PPP1R3B, PPRC1, PRDM1, PRDM10, PRDM11, PRDX2, PRDX5, PRELID1, PRICKLE4, PRKDC, PRLR, PRMT3, PRMT5, PRNP, PROK2, PRPF19, PRPF8, PRXL2A, PSAP, PSMA3, PSMB10, PSMB3, PSMB4, PSMB5, PSMB6, PSMB9, PSMD7, PSME1, PSME2, PSPH, PSTK, PTER, PTGES3, PTGFR, PTGIR, PTGR1, PTPN18, PTPN2, PTPRA, PTTG1, PUS7, PYGB, QTRT1, R3HDM4, RAB13, RAB27A, RAB31, RAB37, RAB44, RABGEF1, RAC2, RACK1, RAD51B, RALA, RANGAP1, RAP1GAP2, RAPH1, RASA3, RASA4, RASAL2, RBM19, RBM33, RBMS1, RBMX, RBP7, RBPJ, REEP5, REPIN1, RER1, RETN, RFLNB, RFTN1, RFX5, RFXANK, RGL1, RIN1, RIN2, RMDN3, RNASE2, RNASE3, RNF149, RNF227, RNF24, ROCK1, ROMO1, RPA1, RPGRIP1L, RPL10A, RPL11, RPL13, RPL15, RPL19, RPL24, RPL26, RPL28, RPL29, RPL3, RPL30, RPL32, RPL34, RPL35, RPL35A, RPL36A, RPL4, RPL6, RPL7A, RPLP0, RPN1, RPN2, RPS13, RPS14, RPS15, RPS15A, RPS16, RPS18, RPS19, RPS2, RPS27A, RPS3A, RPS4X, RPS5, RPS6, RPS6KA4, RPS6KA5, RPS8, RPUSD2, RRAGD, RRAS, RRN3, RSL1D1, RSRP1, RTN4, RTTN, RXRA, S100A10, S100A11, S100A6, S100A8, S100A9, SAC3D1, SAFB, SAG, SAP18, SARAF, SART3, SASS6, SAYSD1, SCAF11, SCAI, SCAMP2, SCAMP3, SCARB1, SCD, SCFD2, SCRN1, SDC2, SDHB, SEC62, SEH1L, SEL1L3, SELENOH, SELENOT, SELPLG, SEMA6B, SEPSECS, SEPTIN9, SERPINA1, SERPINB1, SERTAD1, SETD3, SEZ6L, SF3A1, SF3A3, SF3B3, SGK3, SGTB, SH2B2, SH2B3, SH3BGRL3, SH3GLB1, SH3PXD2A, SH3PXD2B, SHKBP1, SIGLEC15, SIN3A, SIPA1L2, SIRAL2, SIRPA, SKA2, SKAP1, SKAP2, SKI, SLA, SLAMF7, SLC12A2, SLC12A7, SLC16A3, SLC17A9, SLC25A3, SLC25A32, SLC25A37, SLC25A5, SLC26A8, SLC2A9, SLC35B1, SLC35F3, SLC37A2, SLC38A12, SLC39A8, SLC3A2, SLC41A1, SLC5A3, SLC66A2, SLC75A1, SLTM, SMAD1, SMAP2, SMCO4, SMIM35, SMOC1, SMU1, SNED1, SNRNP200, SNRNP27, SNRPD2, SNX17, SNX33, SNX6, SOCS3, SOD1, SORBS3, SP100, SP140, SPA17, SPEF2, SPN, SPOCK2, SPPL2A, SPRED1, SQLE, SQOR, SQSTM1, SRBD1, SRC, SRCAP, SRGAP3, SRI, SRP14, SRP19, SRPK1, SRPRA, SRRM2, ST13, ST14, STMN1, STOM, STPG4, SULT1B1, SUPV3L1, SUV39H1, SYK, SYNE1, SYNE2, SYNGAP1, SYNGR2, SYTL1, TAF13, TAF15, TAF4B, TAGAP, TAGLN2, TALDO1, TASP1, TBC1D10A, TBC1D10B, TBC1D9, TC2N, TCF20, TCF4, TCF7, TCP11L2, TELO2, TESC, TFPT, TGFBI, THADA, THG1L, THOC3, TIMP1, TIMP2, TJP2, TLE1, TLR1, TM2D2, TMBIM6, TMED10, TMEM131, TMEM144, TMEM167A, TMEM50A, TMEM59, TMEM79, TMOD3, TMPPE, TMT1B, TMUB2, TNF, TNFAIP8, TNFRSF10B, TNFRSF1A, TOLLIP, TOMM20, TOP1MT, TOP3A, TOR4A, TPCN1, TPCN2, TPI1, TPP1, TPPP3, TPST1, TPST2, TPT1, TRAF5, TRANK1, TRAPPC1, TREML2, TRIM13, TRIM35, TRIM44, TRMU, TRNAU1AP, TSHZ3, TSPAN2, TSPAN3, TSPAN4, TSPO, TSPYL1, TTC33, TTC9C, TUBA1B, TUSC2, TXN, TXNDC17, U2AF1, U2AF2, UBAC1, UBAC2, UBE2F, UBE2H, UBE3C, UBXN1, UBXN4, UFD1, UGCG, UGP2, ULK2, UPP1, USB1, USHBP1, USP11, USP36, UTP20, UTRN, VAMP1, VAMP5, VARS1, VAV2, VCL, VDAC2, VIM, VMA12, VOPP1, VPS13C, VPS29, VPS41, VPS50, WASHC3, WASL, WDR11, WDR47, WDR48, WDR6, WDR7, WDR74, WDR89, WNT5B, WRN, WSB2, XRRA1, YBEY, YBX3, ZBED3, ZBTB10, ZBTB33, ZBTB5, ZC3H3, ZCCHC9, ZCWPW2, ZDHHC12, ZDHHC20, ZDHHC3, ZDHHC7, ZFP1, ZFP36L2, ZG16B, ZNF121, ZNF25, ZNF266, ZNF296, ZNF324B, ZNF337, ZNF438, ZNF503, ZNF587B, ZNF592, ZNF618, ZNF627, ZNF664, ZNF736, ZNF92, ZSCAN22, ZZZ3

Column: DataSheet_1.xlsx-CCI_v_RAP-gene
Genes (646): AAK1, ABCA13, ABLIM3, ACADS, ACADVL, ACSL3, ACSS3, ADCY4, ADGRE5, ADGRG3, AEN, AHDC1, AKAP10, ALDH9A1, ALDOA, ALOX15B, ANKLE2, ANKRD1, ANKRD13A, ANKRD13D, ANKRD44, ANKS1A, ANXA3, AP4M1, APBB1IP, APC, APLF, APP, ARCN1, AREG, ARFGAP3, ARHGAP15, ARHGAP25, ARID3A, ARID5A, ARL6IP5, ASGR1, ATP1A1, ATP5F1B, ATP5F1D, ATP5MJ, ATP5PF, ATP8B4, ATXN1, AZI2, AZIN1, B2M, B3GALT4, B3GNT5, BANP, BASP1, BAZ1A, BAZ2B, BCL11B, BCL7A, BCL7C, BCLAF1, BHLHE40, BLVRA, BPI, BRD7, BRI3, BTF3, BTG2, CACUL1, CALR, CAMK1D, CAMK2G, CAMP, CASP8AP2, CATSPERE, CBLL1, CCDC77, CCM2, CCNI, CCR1, CCT5, CD14, CD163, CD247, CD300E, CD302, CD69, CD7, CD74, CDC42BPB, CDK17, CDKN1A, CDKN2AIP, CEBPE, CELF1, CEP290, CHD1, CHKA, CHSY1, CLCN1, CLEC1B, CLHC1, CMPK2, CMTM1, CNBP, CNST, CNTLN, COPZ2, COQ8B, COTL1, COX6A1, CPVL, CRACD, CRTAP, CRYZ, CSF3R, CSGALNACT2, CSRNP1, CST3, CST7, CTC1, CTSZ, CTU1, CXCR4, CYB5R4, CYP2S1, CYP4F3, CYSTM1, DAAM2, DCP1B, DCTN4, DDB2, DDHD2, DDIT4, DDO, DDX5, DEFA3, DGLUCY, DHFR, DHRS9, DHTKD1, DIP2B, DIPK1A, DNAAF11, DNER, DNM3, DPEP2, DSE, DTD2, DTHD1, DUSP6, DYNC2H1, DYRK1B, E2F2, EAF1, ECE1, ECI1, EDA, EDEM2, EEF1A1, EEF1G, EEF2, EFHC2, EFHD2, EGR3, EHD3, EID1, EIF1, EIF2AK1, EIF3C, EIF3E, EIF3K, EIF4B, EIF5A, ELL2, ELMOD3, ERP27, EVI2B, EXOC6, F13A1, FAM107B, FAM20B, FAM234A, FAM91A1, FAR2, FAU, FBXL6, FBXO31, FCMR, FGD4, FGL2, FLI1, FLOT2, FLT1, FLVCR2, FNBP1, FOXK1, FOXN3, FRAT2, FTH1, FUS, FYCO1, FYTTD1, GADD45B, GATAD2A, GATD3, GDPD3, GIMAP4, GIMAP7, GNA15, GNB5, GNE, GOT2, GPC3, GPX4, GSK3B, GTPBP4, GZF1, H1-3, H1-4, H4C8, HADHA, HAUS4, HEMK1, HIP1, HLX, HMGCL, HNRNPA1, HNRNPA3, HNRNPF, HNRNPH1, HNRNPU, HSP90AA1, HSP90AB1, HSP90B1, HSPA8, IER3, IFI30, IFI44L, IGF2R, IGFBP7, IGSF6, IL10RA, IL1RAP, IL7R, INCENP, INPP5D, INSIG1, INTS6, INTS9, IRAG2, IRAK2, ITGA6, ITGB1, ITM2C, JHY, KANSL1, KBTBD2, KBTBD4, KCNMB4, KIF13A, KIF1B, KIF2A, KIF5C, KIFBP, KLF10, KLF4, KLF9, KLHDC10, KLHDC2, LANCL2, LARP1B, LCAT, LCN2, LDHB, LDLR, LDLRAP1, LGALS2, LGALS3, LGALS8, LILRB3, LITAF, LPCAT2, LRRC37B, LRRK2, LRSAM1, LSM3, LSM7, LYRM1, LYST, LYZ, MAD1L1, MAGT1, MAN2B1, MAP2K4, MAP3K2, MAPK14, MAPK1IP1L, MAPK8, MAPKAPK2, MARCHF6, MARK2, MAT2A, MCU, MDC1, MDH2, MED13L, MEGF9, MEX3C, MGAM, MGAT5, MIDN, MIF, MLC1, MMAA, MMP25, MMP8, MORF4L2, MPO, MRFAP1, MRPL20, MRPL22, MRPS24, MRS2, MSRA, MTA2, MTBP, MTMR11, MTMR3, MTO1, MTSS1, MUL1, MYO1F, MYO9B, NACA, NAGLU, NAPEPLD, NATD1, NCEH1, NDRG3, NDUFB4, NET1, NFIL3, NFKBIA, NFKBIZ, NIBAN1, NLRX1, NMD3, NOXA1, NR1H2, NR2C2AP, NRBF2, NSUN4, NUCLEOLIN, NUDT3, NUMA1, NUP98, NXT1, OSCAR, OTUD1, OTULIN, P3H1, PABPC1, PADI4, PARL, PARP8, PAXBP1, PCBD2, PCBP1, PCBP2, PDCD7, PDE4D, PEPD, PFAS, PFDN5, PFKFB2, PGLYRP1, PGPEP1, PHAF1, PIAS1, PIGB, PIK3CD, PIM1, PINK1, PIP4P2, PITPNB, PLAUR, PLCG1, PLCL2, PLGLB1, PLK3, PLXNC1, PNMA1, PNPT1, POLG, PPCS, PPIL4, PPM1D, PPM1H, PPP1CB, PPP1CC, PPP1R15B, PPP1R35, PPP2R2B, PPP2R2D, PPP2R5A, PPRC1, PPT1, PRELID1, PRICKLE1, PRKCH, PRNP, PROCR, PRPF6, PRR16, PSENEN, PSMA3, PSMD5, PSME1, PSME4, PTGS2, PTPRJ, PTTG1, PURB, PYGL, RAB11FIP1, RACK1, RAP2B, RAP2C, RARB, RASA1, RASA3, RBBP4, RBP7, RC3H1, RCSD1, REPS2, RERE, RETN, RFX4, RIC1, RLF, RLIM, RNASE2, RNASE3, RNF145, RNF169, RNF24, RPL10A, RPL11, RPL13, RPL19, RPL23, RPL24, RPL28, RPL29, RPL3, RPL30, RPL32, RPL34, RPL35, RPL35A, RPL36, RPL36A, RPL4, RPL7, RPL7A, RPLP0, RPS11, RPS13, RPS15, RPS15A, RPS16, RPS18, RPS2, RPS21, RPS27A, RPS28, RPS3A, RPS4X, RPS5, RPS6, RPS6KA5, RPS8, RRAGD, RSAD2, RSBN1, RSBN1L, RUNDC3B, RYR1, S100A8, S100Z, SAP18, SBSPON, SCAMP2, SDC4, SECTM1, SEL1L3, SELENOH, SENP3, SERBP1, SERP1, SERPINB9, SF1, SF3B3, SF3B5, SFXN5, SGK1, SH2D3C, SH3KBP1, SIGLEC15, SIN3A, SKP1, SLAMF7, SLC12A6, SLC1A4, SLC22A16, SLC25A22, SLC25A25, SLC25A3, SLC25A30, SLC25A33, SLC25A5, SLC26A3, SLC26A8, SLC31A1, SLC38A1, SLC41A1, SLC45A4, SLC67A1, SLC6A6, SLC71A1, SLC9B2, SMC5, SMIM35, SMU1, SMYD2, SNU13, SNX17, SOCS3, SORL1, SOX6, SP110, SPAST, SPATA1, SPCS2, SPDYA, SPECC1, SPOCK2, SPOPL, SPRYD4, SREBF2, SRGAP1, SRPK1, SRRD, SRSF5, SRSF6, SSH2, SSH3, SSR2, ST13, STAT3, STAT4, STAT5B, STMN3, STON2, STRADB, STX3, SULT1B1, SUSD6, SYK, SYNE1, TAF10, TAF4B, TAGLN2, TANGO2, TAPBPL, TBC1D15, TBK1, TCEAL1, TCEANC2, TCF7, TECPR2, TFCP2, TFPT, TFRC, TLR2, TMBIM6, TMCC1, TMCC3, TMEM131L, TMEM154, TMEM176A, TMEM176B, TMEM52B, TMEM80, TMEM88, TNF, TNFRSF10D, TNFSF12, TNFSF14, TOMM20, TP53BP1, TPI1, TPRG1, TPT1, TRA2B, TRAPPC10, TRIB1, TRIM56, TRPM6, TRPV4, TSHZ3, TSPYL1, TTC17, TWF1, U2AF2, UBAC2, UBAP1, UBB, UBE2H, UGCG, UIMC1, URI1, USP32, USP9X, VAV1, VCL, VDAC2, VHL, VPS13B, XPNPEP1, XPO5, XPO6, ZBTB16, ZBTB20, ZBTB5, ZDHHC14, ZEB1, ZFP36, ZMYM4, ZNF148, ZNF322, ZNF496, ZNF652, ZNF664, ZNF775, ZNF780A, ZNF830, ZNHIT6

Column: DataSheet_1.xlsx-RAP_v_Healthy-gene
Genes (921): ABAT, ABCG1, ABHD13, ABHD17C, ABLIM3, ABTB1, ACAA2, ACAT2, ACOT11, ACOX3, ACSL1, ACSL4, ACSM3, ACTB, ACVR1B, ADAM9, ADAMTS2, ADAMTS5, ADARB1, ADGRE5, ADGRG3, ADM, ADORA2B, AEN, AFF3, AFG2B, AGFG1, AGPAT1, AGPAT5, AHCYL2, AK4, AKR1A1, ALAS2, ALCAM, ALDH1A1, ALOX15B, ALPK1, AMPH, ANAPC1, ANAPC5, ANGEL1, ANKLE2, ANKRD13D, ANKRD28, ANKRD44, ANKS3, ANKZF1, ANPEP, ANXA1, AOAH, AP1S1, AP3M2, AP4M1, APBA1, APBB1IP, APC, APOL3, AQP9, AREG, ARF1, ARFGAP3, ARHGAP15, ARHGAP25, ARHGEF10L, ARID5B, ARL4A, ARRB1, ASF1B, ASGR2, ASPH, ATF6, ATG3, ATP11B, ATP13A3, ATP1A1, ATP5MJ, ATP5MK, ATP6V1D, ATR, B3GALNT2, B4GALT4, B4GALT5, BAG3, BANP, BATF, BAZ2B, BBLN, BBS9, BCKDHB, BCL10, BCL2A1, BCL6, BET1L, BEX3, BLOC1S6, BNIP3, BRWD3, BTN2A2, BTN3A1, C17orf67, C19orf33, C1QA, C1QB, C1QC, C1orf159, C3AR1, CA1, CACNA2D3, CACNB4, CACUL1, CALM3, CAMK1D, CAMK2G, CARS2, CASS4, CATSPERE, CBX8, CCDC12, CCDC170, CCDC186, CCDC71L, CCDC77, CCDC90B, CCM2, CCND3, CCNL2, CCR1, CCR2, CCSAP, CD14, CD163, CD300LF, CD53, CD55, CD63, CD79B, CDC23, CDC37L1, CDH23, CDIP1, CDK10, CDK11B, CDKN1A, CDKN2AIP, CDKN2D, CEACAM19, CEBPE, CECR2, CELF1, CEMIP2, CENPP, CEP164, CEP290, CEP295, CHCHD7, CHIC2, CHMP5, CHST11, CHST15, CHSY1, CLCC1, CLCN1, CLEC1A, CLEC1B, CLEC4D, CLIC1, CLIP1, CLU, CLUH, CNBD2, CNOT6L, COL9A2, COPZ2, COQ8A, COXFA4L3, CPAMD8, CPPED1, CPQ, CPT1A, CR1, CREB1, CREB5, CSF3R, CSGALNACT2, CSNK1A1, CTNNAL1, CTSA, CXCR4, CYP1B1, CYP4F3, CYP51A1, CYTH1, DAB2, DAGLB, DCAF4, DDA1, DDAH2, DDIT4, DGKG, DGKH, DGLUCY, DHCR24, DHTKD1, DHX57, DICER1, DIP2A, DLEU7, DNAAF10, DNTTIP2, DOK3, DPEP2, DPH3, DSC2, DSE, DUS2, DYNC1LI2, DYRK1B, DYSF, EAF1, EEFSEC, EEPD1, EGFL7, EGLN1, EHD3, EID2, EIF2AK1, EIF2B3, ELL2, ELMOD3, ELOF1, EMP1, EPAS1, EPHB1, EPN2, ERMP1, ERO1B, ESR1, ETS2, EVL, EXOC3, EXOSC5, EZH1, F5, FAAH, FAAP24, FAM135A, FAM149B1, FAM161B, FAM185A, FAM20A, FAM20B, FAM20C, FAM78A, FAM8A1, FARS2, FASTKD1, FBXO30, FCGR1A, FCGR2A, FCGR3B, FDFT1, FGD3, FGFBP3, FKBP5, FLI1, FLOT1, FLT3, FLVCR2, FMN1, FN3KRP, FNBP1, FNDC3B, FOSL1, FOXK1, FOXN3, FPR2, FRY, FUOM, FYTTD1, GAB2, GABPB1, GADD45B, GALNT6, GAS2L3, GASK1B, GATAD2A, GATAD2B, GCA, GCFC2, GCNT2, GK, GLUL, GLYCTK, GMPR, GNA15, GNE, GNG10, GNPDA2, GOLPH3, GP1BB, GPATCH2, GPBAR1, GPER1, GPR183, GPRIN3, GRAMD1B, GRAMD4, GSK3B, GTF2H2, GYG1, H1-3, H1-5, H2AC25, H2AJ, HADHB, HARS2, HAUS5, HAVCR2, HBA1, HBA2, HBEGF, HDAC1, HDGFL3, HERC4, HEXA, HGSNAT, HIF1A, HIP1, HLA-DRB1, HLX, HMGB2, HMGCL, HNRNPLL, HOXA10, HOXA9, HP, HPGD, HPRT1, HSF1, HSPB1, HSPBAP1, HTRA1, HYLS1, ID1, ID2, IDI1, IFI16, IFI44, IFI44L, IFITM3, IFNGR2, IGF1R, IGF2R, IGFBP2, IGHMBP2, IL10, IL16, IL1R1, IL1R2, IL1RAP, ILK, IMPDH2, INO80B, INPP5D, INSIG1, INTS9, IRAG2, IRAK2, IRF1, IRF2BPL, IRF8, IRS2, ITGB1, ITGB5, ITPK1, ITPKB, JAK3, JCHAIN, JHY, JMJD6, JPT2, KANSL1, KATNBL1, KBTBD11, KBTBD2, KCNC3, KCNG2, KCNJ15, KIF2A, KIFC3, KLF13, KLF4, KLF9, KLHL2, KMT2E, KPTN, KRABD4, KTN1, LAIR1, LDHA, LDLR, LDLRAD4, LDLRAP1, LGALS8, LHPP, LIMK2, LITAF, LONRF1, LONRF3, LRG1, LRRC37B, LRSAM1, LSM3, LYAR, LZTS2, MAFB, MAFK, MAGT1, MAN1A1, MAN1B1, MAP2K1, MAP2K4, MAP3K2, MAP3K4, MAP3K8, MAP4K1, MAPK1IP1L, MAPK6, MAPKAPK2, MARCHF8, MBOAT1, MBP, MCTP2, MED28, MEGF9, MERTK, METAP1D, METRNL, MGAT4A, MGRN1, MIDN, MLYCD, MME, MMP19, MPHOSPH10, MPHOSPH8, MPP1, MPP7, MPZL1, MPZL2, MS4A4A, MTARC1, MTHFD2, MTMR3, MTO1, MTPN, MUL1, MVD, MXD1, MYB, MYCL, MYL6, MYL9, MYO1F, MYO5A, MYO9B, NAA16, NAMPT, NAPA, NAPEPLD, NAPG, NAT9, NCAM1, NCAPD3, NCEH1, NCK1, NDC1, NDE1, NDST2, NDUFA3, NECTIN2, NEDD4, NEDD9, NELFA, NFE2L3, NFIL3, NFRKB, NHS, NIBAN1, NICOL1, NKG7, NLRP1, NLRX1, NOD1, NOTCH1, NPDC1, NR2C2AP, NRG1, NT5C, NUBPL, NUDT3, NXT1, OAZ2, OLFM1, OLFML2B, ORC5, OSGEP, OTUD1, OTUD6B, OXSR1, P3H1, PABIR3, PACS1, PACSIN2, PAFAH1B3, PAK1, PAOX, PAPSS2, PAQR8, PARP16, PARP8, PATZ1, PAX8, PAXBP1, PAXIP1, PDE7B, PDIA5, PDK3, PDLIM1, PER2, PFKFB2, PFKP, PGRMC1, PGS1, PHAF1, PHC2, PHETA1, PHF11, PHF12, PHLDA1, PHLDA2, PIGB, PIGX, PIK3CD, PIM1, PIM3, PLAC8, PLCL2, PLD4, PLEKHG2, PLGLB1, PLIN3, PLSCR1, PNMA1, PNOC, PNP, PNPLA8, POC5, POLA1, POLR3F, POMK, POP1, PORCN, PPCDC, PPFIBP2, PPM1D, PPOX, PPP1CB, PPP1R10, PPP1R15B, PPP1R18, PPP1R3B, PPP2R2D, PPP4R1, PRAF2, PRDM2, PRELID3B, PRICKLE1, PRICKLE4, PRKAR1B, PRKAR2A, PRKDC, PRMT3, PRMT7, PROS1, PRPF40B, PRR16, PRRG1, PSMA6, PSME4, PSPH, PTBP2, PTER, PTGER2, PTGR1, PTPN1, PTPN2, PTPN9, PTPRM, PURB, PWWP2A, PYGL, RAB11FIP1, RAB11FIP5, RAB13, RAB1A, RAB37, RABGAP1, RAD9B, RAF1, RALY, RASA2, RASA4, RASSF3, RBM12B, RBM26, RBM33, RBM47, RBM8A, RC3H1, RCCD1, RCSD1, RELB, REPIN1, REPS2, RERE, RESF1, RETREG1, RFC3, RGL1, RINL, RIOK3, RLF, RNASE1, RNF11, RNF149, RNF169, RNF24, RNF31, RNF7, RPGRIP1, RPS17, RPS6KA5, RSAD2, RSBN1, RTN1, RTN4, RUBCNL, RUFY3, RWDD3, RXRA, S100Z, SAMSN1, SAP30, SAYSD1, SBNO2, SBSPON, SCD, SCRN1, SDC2, SDC4, SDHAF4, SEC22A, SEMA6B, SENP3, SENP6, SEPTIN8, SERHL2, SERINC3, SERPINB2, SERPINI2, SERTAD1, SERTAD3, SEZ6L, SFXN5, SGMS1, SGMS2, SH2B2, SH2B3, SH2D3C, SH3GLB1, SH3PXD2B, SHFL, SIPA1L2, SIRPA, SLC11A1, SLC16A7, SLC1A3, SLC22A4, SLC24A4, SLC25A30, SLC25A37, SLC25A43, SLC2A9, SLC31A1, SLC35A3, SLC38A1, SLC39A10, SLC39A8, SLC40A1, SLC44A2, SLC45A4, SLC60A2, SLC66A2, SLC67A1, SLC6A6, SLC7A6OS, SLC9B2, SMAD1, SMIM3, SMOX, SMYD4, SNRNP27, SNX29, SNX9, SOCS3, SOCS6, SORBS3, SORL1, SOWAHD, SP100, SPAST, SPATA1, SPDYA, SPHK1, SPNS1, SPPL2A, SPRED2, SPRYD4, SPSB1, SQLE, SREBF2, SRF, SRGAP1, SRGAP3, SRPK1, SRPK2, SSH2, STARD4, STAT3, STAU1, STK10, STK4, STOM, STPG4, STRADB, STX3, SUB1, SUSD6, SWAP70, SYK, SYT11, TAB1, TAB3, TACO1, TAF13, TAGAP, TAPBPL, TBC1D1, TBC1D15, TBC1D22A, TBC1D32, TBK1, TCEA1, TCEAL9, TCEANC, TCEANC2, TCF4, TCTN3, TDRD9, TECPR2, TENM4, TENT5A, TESC, TET3, TEX2, TFEB, TFPI, TFRC, TG, TGFBI, THADA, THAP7, THBD, THBS1, TIMP1, TLE1, TLR2, TLR6, TMBIM6, TMCC1, TMCC3, TMED8, TMEM154, TMEM167A, TMEM175, TMEM176A, TMEM186, TMEM38B, TMEM39A, TMEM88, TMOD3, TMT1B, TNFAIP2, TNFRSF10C, TNFRSF10D, TNFSF14, TNRC6B, TOP1, TOP3A, TOR4A, TP53INP2, TPCN1, TPM4, TPP1, TPPP3, TPRG1, TPST1, TPST2, TPTE2, TRA2B, TRAK1, TRANK1, TRAPPC12, TRERF1, TRIB1, TRIM13, TRIM25, TRIM7, TRIP10, TRIT1, TRPM6, TSEN2, TSPAN32, TSPAN4, TTC13, TTC7B, TUBA1A, TUBA1B, TUBB6, TUT7, TWF1, TXNDC17, TXNIP, TXNL1, TXNRD2, UAP1, UBA6, UBAP1, UBAP2, UBE2D1, UBE2E3, UBE2F, UBE2J1, UBE3C, UBXN2B, UIMC1, ULK2, UPP1, UQCC1, USB1, USP31, VAPA, VAV1, VCAN, VPS13B, VPS26A, VPS50, VSIG10L, VSIG4, WASF1, WDR25, WDR49, WDR89, WDSUB1, WLS, WNT5B, XPNPEP1, XPO5, XPO6, XRN2, XYLB, XYLT1, YIPF1, YTHDF2, ZBTB16, ZBTB40, ZBTB43, ZCCHC24, ZDHHC1, ZDHHC14, ZDHHC20, ZEB1, ZFAND5, ZFP3, ZFP36, ZFP36L1, ZFP64, ZFYVE28, ZMYM4, ZMYM6, ZNF182, ZNF207, ZNF274, ZNF322, ZNF346, ZNF398, ZNF408, ZNF431, ZNF449, ZNF526, ZNF552, ZNF582, ZNF606, ZNF609, ZNF652, ZNF691, ZNF775, ZNF780A, ZNF830, ZYX
